Gene lists read by software from the paper's tables and supplementary files (Rummagene). Names were converted to human gene symbols, whatever the organism studied; row order is not kept.

Genes (10): HLA-E STAT1 CCL5 B2M HLA-G TAP1 IL1B HLA-A CXCL11 HLA-C
Column: 13287_2020_Article_1720.nxml--Gene_symbol
Caption: placenta cell in mice with PE [15]. Moreover, 57 genes were obtained by intersecting **2**  Score of co-expression gene candidates from CoexpediaHLA-CHLA-AHLA-GHLA-ETAP1B2MSTAT1IL1BCCL5CXCL11

Paper: PMC7291671
